Paper: PMC6482525
Gene lists read by software from the paper's tables and supplementary files (Rummagene). Names were converted to human gene symbols, whatever the organism studied; row order is not kept.

Column: 13046_2019_1162_MOESM3_ESM.xlsx-Sheet1-Annotation
Caption: and tumor angiogenesis and vascular endothelial cell proliferation and migration (Fig. 1a, Additional file **3**)  The association between EHD1 and tumor angiogenesis. (XLSX 59 kb)
Genes (11): ANGPTL4 EGFR FGF2 KLF7 MMP1 MMP14 NDRG1 SERPINE1 THBS1 TIMP2 VEGFA

Column: 13046_2019_1162_MOESM4_ESM.xlsx-Sheet1-Annotation
Caption: endothelial cell proliferation and migration (Fig. 1a, Additional file 3: Table S2, Additional file **4**)  The association between EHD1 and vascular endothelial cell proliferation. (XLSX 25 kb)
Genes (14): ADM ANG DKK1 EGFR FGF2 FN1 HIPK2 HRH1 MMP1 PROS1 PTEN SPARC THBS1 VEGFA

Column: 13046_2019_1162_MOESM9_ESM.xlsx-Sheet1-Annotation
Caption: pathway, which is involved in tumor angiogenesis and VEGFA regulation (Fig. 3a, Additional file **9**)  The overlap between β2AR-dependent gene expression and EHD1-regulated gene expression. (XLSX 14 kb)
Genes (8): ADCY6 ATP2A2 PPP1R10 PPP1R14A PPP1R3C PPP2R2C PPP2R5E PRKAR1B

Column: 13046_2019_1162_MOESM5_ESM.xlsx-Sheet1-Annotation
Caption: 1a, Additional file 3: Table S2, Additional file 4: Table S3 and Additional file **5**  The association between EHD1 and vascular endothelial cell migration. (XLSX 26 kb)
Genes (15): ADM DKK1 EGFR FGF2 FN1 FOXC1 HRH1 HSPA5 MMP14 PROS1 PTEN SP100 THBS1 TIMP2 VEGFA
